Gene lists read by software from the paper's tables and supplementary files (Rummagene). Names were converted to human gene symbols, whatever the organism studied; row order is not kept.

Genes (36): SERPINF1 SERPIND1 SERPINB10 SERPINB9 SERPINB8 SERPINA3 SERPINB7 SERPINB2 SERPINI2 SERPINE3 SERPINA12 SERPINB4 SERPINB1 SERPINA10 AGT SERPINA9 SERPINA7 SERPINC1 SERPINB11 SERPINB3 SERPINA4 SERPING1 SERPINA1 SERPINE2 SERPINB13 SERPINA11 SERPINA6 SERPINB5 SERPINF2 SERPINB12 SERPINB6 SERPINA5 SERPINE1 SERPINI1 SERPINH1 SERPINA2
Column: gb-2006-7-5-216.nxml--Serpin
Caption: In humans, the majority (27 out of 36) of serpins are inhibitory (Table **1**)  Function and dysfunction of human serpinsSERPINA1SERPINA2SERPINA3SERPINA4SERPINA5SERPINA6SERPINA7SERPINA8SERPINA9SERPINA10SERPINA11SERPINA12SERPINA13SERPINB1SERPINB2SERPINB3SERPINB4SERPINB5SERPINB6SERPINB7SERPINB8SERPINB9SERPINB10SERPINB11SERPINB12SERPINB13SERPINC1SERPIND1SERPINE1SERPINE2SERPINE3SERPINF1SERPINF2SERPING1SERPINH1SERPINI1SERPINI2

Paper: PMC1779521
